Paper: PMC11962216
Gene lists read by software from the paper's tables and supplementary files (Rummagene). Names were converted to human gene symbols, whatever the organism studied; row order is not kept.

Column: BRB3-15-e70467.nxml-TABLE_2-Unnamed_0
Genes (13): ADRA1D, CALM1, DRD4, GSK3B, HRH4, HTR1D, HTR3A, HTR5A, HTR6, IMPA1, IMPA2, MCHR1, SIGMAR1

Column: BRB3-15-e70467-s002.XLSX-Table_3-Unnamed_24; BRB3-15-e70467-s002.XLSX-Table_3-Unnamed_31
Genes (25): ADRA1D, ADRA2A, ADRB1, ADRB2, CALM1, CALY, CHRM5, DRD4, GSK3B, GSTP1, HRH1, HRH4, HTR1D, HTR3A, HTR5A, HTR6, IMPA1, IMPA2, KCNH2, MCHR1, S100A4, SIGMAR1, SLC18A2, SMPD1, TNNC1

Column: BRB3-15-e70467-s002.XLSX-Table_4-Table_4
Genes (27): ADRA1D, ADRA2A, ADRB1, ADRB2, CALM1, CALY, CHRM5, DRD2, DRD4, GSK3B, GSTP1, HRH1, HRH4, HTR1A, HTR1D, HTR3A, HTR5A, HTR6, IMPA1, IMPA2, KCNH2, MCHR1, S100A4, SIGMAR1, SLC18A2, SMPD1, TNNC1

Column: BRB3-15-e70467-s002.XLSX-Table_5-Table_5; BRB3-15-e70467-s002.XLSX-Table_6-Table_6
Genes (23): ADRA1D, ADRA2A, ADRB1, ADRB2, CALM1, CALY, CHRM5, DRD4, GSK3B, GSTP1, HRH1, HRH4, HTR1D, HTR3A, HTR6, IMPA1, IMPA2, KCNH2, MCHR1, SIGMAR1, SLC18A2, SMPD1, TNNC1

Column: BRB3-15-e70467-s002.XLSX-Table_7-Table_7; BRB3-15-e70467-s002.XLSX-Table_7-Unnamed_2; BRB3-15-e70467-s002.XLSX-Table_7-Unnamed_21
Genes (23): ADRA1D, ADRA2A, ADRB1, ADRB2, CALM1, CALY, CHRM5, DRD4, DRD5, GSK3B, GSTP1, HRH4, HTR1D, HTR3A, HTR6, IMPA1, IMPA2, KCNH2, MCHR1, SIGMAR1, SLC18A2, SMPD1, TNNC1
